Source: Rummagene, which extracts columns of genes from supplementary tables. Genes are given as human symbols even where the study used another organism, and not in the table's order.

Genes (12): PTEN, BRAF, PIK3CA, KRAS, ROS1, DDR2, ALK, NTRK1, MET, RET, ERBB2, EGFR
Column: v1.xml-Table_1-Gene

Paper: PMC5137804
